Paper: PMC2173148
Gene lists read by software from the paper's tables and supplementary files (Rummagene). Names were converted to human gene symbols, whatever the organism studied; row order is not kept.

Column: 200206106.nxml--Non-NPC_proteins
Genes (23): TARDBP SART1 RUVBL2 HDAC1 HDAC2 LEMD3 HSD3B1 SF3B2 DDX5 SMARCC1 RUVBL1 SMARCD2 SMARCC2 SAFB SMC3 HSD3B2 TOR1AIP1 MTA2 RAD21 SMARCE1 SMC1A DEK RBBP7
